Paper: PMC12915560
Source: Rummagene, which extracts columns of genes from supplementary tables. Genes are given as human symbols even where the study used another organism, and not in the table's order.

Column: v1.xml-Table_1-bDMARD_targets
Genes (6): IL1B IL17A IL6 CTLA4 PDE4A TNF
